Paper: PMC3107839
Source: Rummagene, which extracts columns of genes from supplementary tables. Genes are given as human symbols even where the study used another organism, and not in the table's order.

Column: v1.xml-Table_2-Gene
Genes (7): HOXA10, HOXA11, IL11, IL15, IL6, LIF, LIFR
